Paper: PMC2735456
Gene lists read by software from the paper's tables and supplementary files (Rummagene). Names were converted to human gene symbols, whatever the organism studied; row order is not kept.

Column: v1.xml-Table-Systematic_nomenclature
Genes (14): CCL11, CCL16, CCL2, CXCL1, CXCL10, CXCL11, CXCL12, CXCL2, CXCL3, CXCL5, CXCL6, CXCL8, CXCL9, PPBP

Column: v1.xml-Table-Receptor
Genes (5): CCR1, CCR2, CCR3, CXCR2, CXCR4
